Paper: PMC6002425
Source: Rummagene, which extracts columns of genes from supplementary tables. Genes are given as human symbols even where the study used another organism, and not in the table's order.

Column: 13577_2018_Article_212.nxml--Genes
Caption: Amplicon sequences for 207 amplicon Variants were detected at seven positions with frequencies of **1**  Variant profiles based on AmpliSeq™ Cancer Hotspot PanelFGFR3PDGFRAKDRAPCRETTP53
Genes (6): APC, FGFR3, KDR, PDGFRA, RET, TP53
